Paper: PMC5798962
Gene lists read by software from the paper's tables and supplementary files (Rummagene). Names were converted to human gene symbols, whatever the organism studied; row order is not kept.

Column: krnb-15-02-1403003.nxml--mRNA
Caption: are highly expressed compared to others and the top expressed RNAs are listed in **Table 1**  A summary table of highly expressed RNAs identified in the serum samplesNSRP1WDR74VMP1HOXB4ATP5G3MTRNR2L8C9orf3MTRNR2L12MTRNR2L1FAM212A
Genes (7): VMP1, INKA1, AOPEP, HOXB4, ATP5MC3, WDR74, NSRP1
